Paper: PMC9713473 (part 3 of 5)
Source: Rummagene, which extracts columns of genes from supplementary tables. Genes are given as human symbols even where the study used another organism, and not in the table's order.

Column: LSA-2022-01633_TableS11.xlsx-SPDvsNormal-Table_S11_List_of_DTU_genes_between_round_spermatid_arrest_vs_control_groups; LSA-2022-01633_TableS11.xlsx-SPDvsNormal-Unnamed_4
Genes (1455): AASDHPPT, ABCC12, ABCC3, ABHD1, ABHD2, ABHD3, ACBD5, ACLY, ACOT11, ACP1, ACSF3, ACSL1, ACSL3, ACSL6, ACSS3, ACTL6A, ACTN2, ACTR2, ACTR3B, ADAM33, ADAMTS13, ADARB1, ADD1, ADGRB2, ADGRB3, ADGRE1, ADGRG3, ADGRL3, ADHFE1, ADRA1A, ADRM1, AFAP1, AFF3, AGBL3, AGPAT3, AHCTF1, AIFM2, AIMP1, AKIRIN1, AKNA, ALDH1L2, ALDH7A1, ALG1, ALK, ALKBH2, ALS2CL, AMACR, AMDHD2, AMOTL1, ANAPC1, ANAPC15, ANAPC5, ANGPT1, ANHX, ANKEF1, ANKMY1, ANKRD11, ANKRD13D, ANKRD23, ANKRD28, ANKRD30BL, ANKRD42, ANKS1B, ANKZF1, ANO7, AOC1, AP1G1, AP1M2, AP4B1, AP4M1, APAF1, APH1B, APPBP2, AQR, ARF3, ARFRP1, ARHGAP20, ARHGAP28, ARHGAP35, ARHGEF18, ARHGEF28, ARHGEF3, ARHGEF7, ARL4A, ARL5A, ARL6, ARMC3, ARMC9, ARMCX5, ARPP19, ASAP1, ASCC3, ASIC3, ASNS, ASTN2, ASXL1, ATAD1, ATAD3A, ATAD3B, ATF2, ATG9B, ATL3, ATN1, ATOH8, ATOSB, ATP1A3, ATP1A4, ATP5F1A, ATP5MF, ATP5MG, ATP6V1C2, ATP7B, ATPAF1, ATRNL1, AUNIP, B4GALNT3, B4GALT6, BAG1, BAG5, BAG6, BAZ1A, BBS5, BCL11A, BCL11B, BEND7, BEX3, BLOC1S2, BLTP3B, BMPER, BMPR1B, BPIFB1, BRAP, BRAT1, BRD2, BRF1, BRI3, BSG, BTBD18, BTBD8, BTN3A2, BUB1, BZW1, C10orf88, C12orf56, C12orf60, C15orf61, C16orf95, C1QTNF3, C1QTNF7, C1orf198, C2CD3, C2orf81, C4orf46, C6, C6orf163, C8orf58, C9orf50, CA10, CABIN1, CACNA1C, CACNA1H, CACNA2D3, CACNA2D4, CACTIN, CADM1, CALM3, CAMLG, CAP1, CAPN3, CAPSL, CAPZB, CARD10, CARM1, CASP10, CATSPERE, CATSPERT, CAV2, CBLN1, CBY2, CC2D2B, CCDC12, CCDC134, CCDC136, CCDC141, CCDC146, CCDC149, CCDC157, CCDC178, CCDC186, CCDC187, CCDC196, CCDC200, CCDC62, CCDC80, CCDC90B, CCN1, CCNT1, CCPG1, CCSER2, CD46, CD55, CD70, CDADC1, CDC14A, CDC40, CDC45, CDH18, CDH2, CDK14, CDK16, CDK18, CDK2AP1, CDK3, CDK5RAP2, CDKL2, CDRT4, CEACAM21, CENPX, CEP112, CEP170, CEP20, CEP295NL, CEP350, CEP41, CEP43, CEP44, CEP78, CEP85L, CEP89, CERT1, CES1, CES4A, CFAP221, CFAP263, CFAP65, CFAP68, CFAP77, CFAP92, CFAP97, CFAP97D1, CFTR, CHCHD10, CHCHD3, CHD1L, CHD5, CHD7, CHFR, CHKA, CHRDL2, CHRFAM7A, CHST12, CHST8, CIMAP1B, CIMAP2, CIMIP2B, CIMIP4, CIRBP, CLASP1, CLCC1, CLCNKA, CLDN12, CLEC18A, CLEC3B, CLIP4, CLK4, CLOCK, CMIP, CMTR2, CNN3, CNTD1, CNTNAP4, CNTROB, COA1, COA5, COL22A1, COL25A1, COL6A3, COL9A1, COMMD4, COP1, COPRS, COPS5, COPS6, COQ10A, COQ7, CORO7, COX11, COX4I1, COX5A, COX7A2, CPA1, CPA6, CPD, CPED1, CPLANE1, CPPED1, CPS1, CREB1, CRKL, CRPPA, CRYM, CSDE1, CSMD3, CSNK1D, CSNK1G1, CSNK2B, CSRNP2, CTF1, CTNNA2, CTPS2, CTSB, CTSL, CUL4B, CUL9, CWC27, CXCL16, CYB5R4, CYP27C1, CYP2R1, CYP4F3, CYSTM1, D2HGDH, DBI, DBN1, DCAF10, DCAF12, DCAF13, DCAF5, DCAF6, DCAF7, DCTN2, DDOST, DDT, DDX17, DDX3X, DDX4, DDX5, DDX56, DEF8, DEMA1, DENND2C, DENND3, DERL1, DESI1, DEUP1, DGCR6, DGCR8, DGKA, DHRS1, DHTKD1, DIAPH3, DISC1, DLAT, DLG2, DMBT1, DMTN, DNAAF10, DNAAF11, DNAAF19, DNAH1, DNAH14, DNAH6, DNAH9, DNAJA4, DNAJC10, DNAJC21, DNAJC28, DNM2, DNPEP, DOC2A, DOCK7, DOCK8, DORIP1, DPH5, DPY19L2, DPY30, DPYSL5, DRAP1, DRC11, DRG1, DTNBP1, DUS4L, DUS4L-BCAP29, DUT, DYNLT2, DYRK1B, DYRK3, DZANK1, DZIP1, E2F7, E2F8, ECT2, EDA, EDNRB, EEF1E1, EEF2KMT, EFCAB11, EFCAB12, EFCAB13, EFCAB3, EFHB, EFNB2, EGLN2, EGR2, EHBP1, EHD1, EHMT1, EI24, EIF1, EIF2B2, EIF2B4, EIF2B5, EIF3E, EIF4E, EIF4E2, EIF4ENIF1, EIF4G1, EIF4H, ELAPOR1, ELL, ELOA, ELOVL1, EMC10, EMC2, EME1, EME2, ENTREP2, EOGT, EPB41L3, EPHA6, EPHX1, ERBB2, ERCC6L, ERGIC2, ERI1, ERICH6B, ERMP1, ERVW-1, ESS2, ETNK1, ETS2, EVL, EYA1, EYS, F2R, F3, FAM107A, FAM120AOS, FAM131B, FAM153A, FAM170A, FAM177A1, FAM181A, FAM20A, FAM219A, FAM221A, FAM221B, FAM227A, FAM90A1, FANCD2OS, FAS, FASTKD2, FASTKD4, FBXL13, FBXL19, FBXL20, FBXL6, FBXO24, FBXO7, FDPS, FER, FFAR4, FGFR1, FGFR4, FIRRM, FKBP7, FKTN, FLACC1, FMN1, FMO5, FNDC3B, FOSB, FOXJ3, FOXP1, FPGS, FRMD3, FRMD5, FRMD6, FTSJ1, FUZ, FYB2, FYCO1, FZD6, G2E3, G3BP2, GABPB1, GABRA4, GAD1, GALNT15, GAPDH, GARIN1A, GARIN5A, GBGT1, GBP2, GCC1, GEMIN4, GET1-SH3BGR, GGA3, GGNBP2, GGPS1, GIGYF2, GLDC, GLDN, GLE1, GLI3, GLRX5, GLUL, GLYR1, GNAI2, GNG2, GNL1, GNRH2, GORASP2, GOSR2, GPATCH1, GPC5, GPN1, GPR135, GPR161, GPR61, GPRASP2, GPSM3, GRID1, GRID2, GRIK2, GRIK4, GRIN1, GRIN2A, GRM7, GSK3B, GSKIP, GSTA3, GSTM3, GSTO2, GUCD1, GULP1, H2AC6, H3-3B, H4C15, HBS1L, HCFC2, HDAC11, HDAC4, HDAC7, HDX, HIP1, HIPK1, HIPK3, HIRIP3, HLA-DQA1, HLA-G, HMGCL, HMGXB4, HMMR, HMOX2, HNRNPA2B1, HNRNPR, HNRNPUL1, HOMEZ, HOOK1, HOOK2, HOXB3, HPS1, HPS4, HSDL2, HSPA12A, HSPA4L, HSPB7, HSPG2, HVCN1, HYI, ICA1, ID2, IDE, IDI1, IFNAR1, IFT22, IFT43, IFT54, IGF2BP2, IGSF11, IKZF1, IL11RA, IL13RA2, IL16, IL33, ILF3, IMP4, IMPACT, ING1, INHBA, INPP4B, INPP5B, INPP5K, IP6K1, IQCE, IQCN, IQGAP2, IQGAP3, IRF9, ISG20L2, ISLR2, ISYNA1, ITGA1, ITGA6, ITGA7, ITGB3BP, JAK2, JAML, JKAMP, JUN, KALRN, KANK1, KAT2A, KAT5, KAT8, KATNA1, KATNAL2, KAZALD1, KCNA2, KCNE1, KCNH7, KCNQ5, KCP, KDM8, KEAP1, KHSRP, KIAA0753, KIAA1549, KIF13A, KIF21B, KIF27, KIF2A, KIF2C, KIF5C, KIZ, KLF11, KLF5, KLF6, KLF8, KLHDC9, KLHL12, KLHL22, KLHL28, KLHL3, KLK11, KNSTRN, KPNA1, KPNA5, KPTN, KRABD5, KRI1, KRT7, KRT8, KSR1, L3HYPDH, LAMA4, LAMB4, LAPTM4B, LARP1B, LASP1, LCA5L, LCP1, LDAF1, LGALS8, LHX6, LIAS, LILRB5, LIN7A, LMBRD1, LMLN, LMNB2, LMO7, LOXHD1, LPGAT1, LPIN1, LPP, LRBA, LRP2BP, LRRC25, LRRC27, LRRC28, LRRC34, LRRC37B, LRRC69, LRRC7, LRRC74A, LRRTM4, LRTOMT, LTN1, LUZP2, LY6K, LYNX1, LYPD5, LYPD6B, LYPLAL1, LZIC, LZTR1, MACO1, MAD1L1, MADD, MAK, MAP3K19, MAP3K9, MAP4K4, MAP7, MAP9, MAPDA, MAPK10, MAPK12, MAPK3, MAPRE3, MAPT, MARCHF6, MARCHF8, MATN2, MAX, MBNL1, MBOAT2, MCCC2, MCL1, MCM3, MCM4, MCU, MDGA2, MEA1, MED17, MED7, MEI4, MEIOC, METAP1, METRNL, METTL23, METTL3, MEX3C, MFAP3L, MFF, MGAT4C, MGAT5B, MICAL2, MICOS13, MIF4GD, MINAR1, MINDY2, MKRN2, MLEC, MLF1, MOB3C, MOBP, MOCS1, MORN1, MORN3, MPP7, MPST, MPZ, MR1, MRM2, MROH7, MRPL35, MRPL43, MRPS6, MRPS7, MRRF, MRTFA, MS4A14, MST1R, MSTO1, MTF1, MTFR1, MTHFSD, MTMR2, MTMR6, MTNAP1, MTSS1, MTX1, MUC12, MUC3A, MUC4, MVK, MYCBPAP, MYL12B, MYL4, MYO15A, MYO15B, MYO3A, MYO5A, MYO6, MYOCD, MYOM1, MYOM3, MYRF, MYT1L, N4BP2, N4BP2L2, NAA10, NAA30, NACA, NACC2, NAGA, NAGK, NAPEPLD, NAT10, NBPF3, NBR1, NCAM1, NCAPG2, NCAPH, NCOA1, NCOA4, NCOA5, NCR3LG1, NDFIP1, NDRG3, NDUFA12, NDUFAF1, NDUFAF7, NDUFS1, NDUFS5, NDUFV1, NECTIN3, NEIL2, NELFA, NF1, NFKBIB, NGLY1, NIPA2, NIPBL, NKIRAS1, NKX2-1, NLRC5, NMRAL1, NMT1, NOMO3, NPRL3, NR3C2, NRBP2, NRDC, NSUN4, NT5C2, NTHL1, NTNG2, NUCB2, NUDCD3, NUDT21, NUP155, NUP214, NUP35, NUP58, NUP98, NXF1, OAS2, OAS3, OBSL1, OCA2, OCIAD1, OCRL, OGA, OGDHL, OGG1, OPA1, OPTN, OR2L2, OR7C1, OR7D2, OSBP2, OSER1, OSTC, OTOG, OTUD6B, OXR1, P4HA3, PABPC4, PACRGL, PAF1, PAFAH1B1, PAIP2, PAPSS2, PAQR3, PAQR8, PARD3B, PARN, PARP11, PATJ, PBX1, PCBD2, PCBP2, PCCB, PCGF5, PCLAF, PCMT1, PCOLCE2, PDCD5, PDE10A, PDE11A, PDE4A, PDE4B, PDE8B, PDP1, PDPR, PDXDC1, PDZD8, PDZD9, PEA15, PEDS1, PELP1, PER2, PEX13, PFAS, PGBD2, PGD, PGM3, PHC1, PHGDH, PHLDA3, PHTF1, PIAS2, PIEZO2, PIK3C2G, PIMREG, PIP5K1B, PISD, PJVK, PKHD1, PKIG, PKM, PLAAT5, PLAC8L1, PLCD4, PLCZ1, PLEKHB1, PLEKHJ1, PLK1, PLOD3, PLPBP, PLS1, PLSCR1, PMEL, PMFBP1, PMP22, PMS1, PNPO, POC1B, POLDIP2, POLE3, POLR3E, POMC, PORCN, PPHLN1, PPM1B, PPP1CC, PPP1R10, PPP1R11, PPP1R1C, PPP1R7, PPP2R2B, PPP2R2C, PPP2R5C, PPP2R5E, PPP3R1, PPP4C, PPT1, PPWD1, PRELID3B, PRH1, PRIMA1, PRIMPOL, PRKAA1, PRKACA, PRKAR1B, PRKAR2A, PRKCE, PRKCZ, PRKG1, PRMT2IP, PRMT9, PROKR2, PROM2, PROS1, PRPF40A, PRPSAP2, PRRG1, PRRT1, PRRX1, PSAP, PSD3, PSD4, PSIP1, PSMD8, PSME3, PSMF1, PTCH1, PTCH2, PTGS2, PTH1R, PTK7, PTPDC1, PTPN13, PTPN18, PTPN20, PTPN21, PTPRA, PTPRH, PTPRM, PURG, PUS7, PUSL1, PWP1, PXDC1, PYM1, QARS1, QRSL1, RAB30, RAB33B, RAB35, RAB3IL1, RABEP2, RABGAP1L, RABGGTB, RAC3, RAD21, RAD23B, RAD50, RAD51, RAE1, RANGAP1, RAPGEF5, RAPGEF6, RARS1, RASGEF1A, RASSF8, RAVER1, RBIS, RBM10, RBM12B, RBM15, RBM17, RBM19, RBM25, RBMS1, RC3H1, RCAN1, RCC1, RCE1, RCHY1, RCN1, RCN3, REEP4, RER1, REST, REV3L, REX1BD, REXO1, RFFL, RFX1, RFX7, RGS6, RGSL1, RHOJ, RIMKLB, RIMS1, RIOK3, RIPOR2, RIT1, RMDN2, RMND1, RNASEH2B, RNF121, RNF141, RNF168, RNF19A, RNF212B, RNF214, RNF217, RNF38, RNF6, ROBO2, RPE, RPL11, RPL15, RPL7, RPRD1A, RPS20, RPS27L, RPS6KB1, RPS6KC1, RPUSD1, RRP15, RSBN1L, RTL10, RUMY1, RUNX1T1, S100A11, S100A13, SAFB, SAG, SAR1B, SAXO6, SBF2, SCIN, SCML4, SCN3B, SCNN1D, SCOC, SCUBE1, SEC23B, SEC24C, SEC62, SELP, SEM1, SEMA3D, SEMA4A, SEMA4B, SEMA5B, SEMA6C, SENP5, SENP8, SEPTIN10, SEPTIN5, SERF1B, SERINC3, SERP1, SERPINB6, SERPINF2, SESN3, SFPQ, SFXN5, SGCA, SGSM2, SGTA, SH2B3, SH3BP2, SH3GLB1, SHANK3, SHLD3, SIK1, SIK3, SKIDA1, SKIL, SKP2, SLC11A2, SLC16A1, SLC16A3, SLC16A7, SLC1A2, SLC1A6, SLC22A31, SLC25A37, SLC25A46, SLC35A3, SLC35A4, SLC36A1, SLC36A3, SLC38A7, SLC44A2, SLC49A3, SLC4A1AP, SLC66A2, SLC6A5, SLC75A1, SLC7A7, SLC9A1, SLCO6A1, SMAD1, SMARCC1, SMARCD3, SMC3, SMIM12, SMIM15, SMIM19, SMIM7, SMUG1, SNCA, SNCAIP, SNX13, SNX19, SNX2, SNX32, SNX7, SNX8, SOCS7, SORBS3, SOX10, SOX6, SP100, SPACA9, SPATA18, SPATA21, SPATA33, SPATA6, SPATA7, SPCS3, SPECC1, SPEF2, SPMAP2, SPMIP4, SPRYD7, SPTA1, SQSTM1, SRCIN1, SREK1IP1, SRP68, SRPK2, SRPX, SRRM1, SRSF3, SSBP4, SSR3, SSX2IP, ST3GAL6, ST7, ST7L, STAG1, STAMBP, STARD10, STAT5A, STEAP1B, STEAP2, STK10, STK11, STK17A, STK32C, STK35, STK4, STK40, STMN1, STPG1, STPG3, STPG4, STX17, STXBP4, SUCLA2, SUCLG2, SULT1A1, SUMO3, SUN5, SUV39H2, SVBP, SVIP, SWAP70, SYCE1, SYNJ2, SYNM, SYPL1, SYT7, SYTL2, TAF15, TANGO6, TAX1BP1, TBC1D13, TBC1D16, TBC1D17, TBC1D23, TBC1D24, TBC1D3B, TBL3, TBX3, TCEANC2, TCF19, TCP11, TDRKH, TEKT3, TEP1, TET2, TFAM, TFAP4, TFCP2, TGFB3, THAP2, THAP5, THBS3, THBS4, THOC1, TIAM2, TIMM17B, TLCD3B, TLCD5, TLE4, TLR5, TM9SF1, TMC7, TMCC2, TMEM116, TMEM198, TMEM200B, TMEM222, TMEM231, TMEM269, TMEM64, TMEM86B, TMEM8B, TMF1, TMPRSS12, TMX4, TNFAIP2, TNFAIP3, TNFRSF10B, TNFRSF11A, TNFRSF14, TNR, TNS2, TOM1L1, TOMM22, TOP2B, TOX4, TP53I11, TP53INP2, TP53RK, TPD52L2, TPGS2, TPI1, TPSAB1, TPTE, TRABD2A, TRAF5, TRAPPC2L, TRAPPC5, TRIM13, TRIM28, TRIM37, TRIM45, TRIM60, TRIT1, TRPC1, TRPS1, TSC2, TSHZ1, TSLIG3A, TSPAN18, TSPAN3, TSPAN4, TSPY10, TSPY2, TSPY4, TSR1, TTBK2, TTC12, TTC23, TTC6, TTC7A, TTC9C, TTLL2, TTLL6, TTLL7, TTPAL, TTYH1, TUBA1C, TXNRD2, UACA, UBALD2, UBC, UBE2D1, UBE2Q2, UBN2, UBQLNL, UBR5, UNC13A, UNC13B, UPF3A, UPRT, UQCRC1, UQCRQ, USH2A, USP25, USP30, USP37, USP7, UXS1, VANGL1, VKORC1L1, VMP1, VPS35L, VPS37C, VPS45, VTCN1, VWA1, VWA3A, WASF3, WBP1L, WBP2NL, WDR1, WDR13, WDR26, WDR41, WDR7, WDR93, WDR97, WFDC3, WHR1, WHRN, XIAP, XRRA1, XYLT2, YBX2, YWHAE, YWHAZ, YY1, ZBED1, ZBTB10, ZBTB14, ZBTB20, ZBTB25, ZBTB47, ZC3H11D, ZCCHC8, ZCRB1, ZEB2, ZFAND1, ZFAND3, ZFP36, ZFP42, ZFTRAF1, ZFYVE1, ZIK1, ZKSCAN1, ZKSCAN7, ZMYND15, ZNF135, ZNF181, ZNF200, ZNF217, ZNF222, ZNF223, ZNF232, ZNF25, ZNF282, ZNF300, ZNF331, ZNF334, ZNF419, ZNF43, ZNF518A, ZNF521, ZNF560, ZNF594, ZNF610, ZNF626, ZNF649, ZNF677, ZNF706, ZNF707, ZNF717, ZNF786, ZNF790, ZNF800, ZPBP2

Column: LSA-2022-01633_TableS5.xlsx-SPCvsSPD-Table_S5_List_of_DEGs_between_spermatocyte_arrest_vs_round_spermatid_arrest_groups
Genes (1273): A2M, ABCC12, ABCG4, ABHD1, ABHD16B, ABHD8, ABRA, ACAP1, ACE, ACKR5, ACR, ACRBP, ACRV1, ACSBG2, ACSL6, ACTL7A, ACTL7B, ACTL9, ACTRT2, ACTRT3, ACYP1, ADAM18, ADAM2, ADAM20, ADAM29, ADAM30, ADCY10, ADCYAP1, ADGB, ADIG, ADM, ADO, ADTRP, AGAP4, AGAP5, AGBL2, AGBL5, AKAP1, AKAP14, AKAP19, AKAP3, AKAP4, AKNAD1, AKR1C1, ALDH1A2, ALDH1A3, ALK, ALKBH7, ALPK3, AMZ2, ANGPTL1, ANGPTL7, ANKEF1, ANKRD18A, ANKRD18B, ANKRD20A1, ANKRD30B, ANKRD30BL, ANKRD36B, ANKRD53, ANKRD55, ANKRD61, ANKRD7, ANKUB1, ANO5, ANTKMT, ANXA3, AP1M2, APH1B, APOBEC4, APOD, APOM, AQP5, ARAP3, ARHGAP9, ARHGEF5, ARHGEF9, ARL4A, ARL4D, ARL9, ARMC12, ARMC3, ARMH2, ARRDC5, ART5, ARV1, ASAP2, ASB14, ASB15, ASRGL1, ATP23, ATP5IF1, ATP6V1F, ATP8B3, ATXN3L, AURKA, AXDND1, B2M, B3GALT4, BAG5, BAZ1A, BBOF1, BEAN1, BOD1L2, BOLL, BPI, BPIFA3, BRDT, BRINP3, BST2, C10orf120, C10orf53, C10orf62, C11orf16, C11orf42, C11orf65, C11orf71, C11orf97, C11orf98, C12orf42, C12orf56, C15orf61, C16orf82, C16orf86, C16orf90, C16orf95, C19orf67, C1QTNF3, C1S, C1orf105, C1orf167, C1orf185, C1orf56, C1orf87, C1orf94, C20orf141, C20orf144, C20orf173, C22orf23, C22orf31, C22orf42, C2orf81, C3orf22, C4B, C4orf17, C4orf46, C5orf46, C5orf52, C7orf57, C8orf89, C9orf153, C9orf40, C9orf57, CA10, CABCOCO1, CABS1, CABYR, CAMK4, CAMKMT, CAPN11, CAPZA3, CARHSP1, CARTPT, CATSPER1, CATSPER3, CATSPER4, CATSPERD, CATSPERE, CATSPERG, CATSPERH, CATSPERT, CATSPERZ, CAV1, CAVIN3, CBLL2, CBY2, CCDC110, CCDC112, CCDC116, CCDC121, CCDC136, CCDC141, CCDC154, CCDC158, CCDC163, CCDC169, CCDC169-SOHLH2, CCDC170, CCDC179, CCDC180, CCDC181, CCDC182, CCDC185, CCDC187, CCDC188, CCDC192, CCDC196, CCDC197, CCDC27, CCDC38, CCDC54, CCDC62, CCDC70, CCDC74B, CCDC83, CCDC87, CCDC89, CCER1, CCHCR1, CCIN, CCK, CCN6, CCNA1, CCNYL1B, CCT6B, CCT8L2, CD163L1, CDC14C, CDC20B, CDC42EP3, CDHR2, CDKL2, CDKN1C, CDKN3, CDRT15, CDRT15L2, CELF3, CENPS, CEP128, CEP152, CEP295NL, CETN3, CFAP100, CFAP107, CFAP126, CFAP141, CFAP157, CFAP161, CFAP184, CFAP20DC, CFAP210, CFAP276, CFAP299, CFAP36, CFAP45, CFAP52, CFAP53, CFAP77, CFAP90, CFAP95, CFAP96, CFAP99, CFD, CHCHD6, CHCT1, CHL1, CHRM4, CHST1, CHST13, CIB4, CIMAP1A, CIMAP1C, CIMAP1D, CIMIP1, CIMIP2A, CIMIP2C, CIMIP3, CIMIP4, CIMIP6, CLCA2, CLDN1, CLDND2, CLEC20A, CLGN, CLMP, CLPB, CLSTN3, CLXN, CMTM1, CMTM2, CMYA5, CNGB3, COIL, COL18A1, COL25A1, COL2A1, COL5A1, COPRS, COX7A2, COX7B2, COXFA4L2, COXFA4L3, CPA5, CPTP, CRACD, CRAT, CREM, CRIP3, CRISP2, CSNK2A2IP, CST8, CT47A10, CT47B1, CT83, CTAGE1, CTAGE6, CTAGE9, CUBN, CUEDC1, CX3CL1, CXorf51B, CXorf66, CYB5R2, CYLC1, CYLC2, CYP11B1, CYP19A1, CYP2J2, DACT2, DAW1, DBF4, DBI, DCC, DCDC2, DCHS2, DCLK3, DCST1, DCUN1D1, DDI1, DDX20, DDX25, DDX39A, DENND2D, DEPDC7, DES, DGKG, DHRS4L2, DHRS9, DIPK2B, DKKL1, DMRTA2, DNAAF1, DNAAF3, DNAAF8, DNAH17, DNAH8, DNAI1, DNAI2, DNAI3, DNAI4, DNAI7, DNAJB13, DNAJB7, DNAJB8, DNAJC18, DNAJC28, DNAJC4, DNAJC5B, DNHD1, DOC2A, DPCD, DPF3, DPY19L2, DRC1, DRC10, DRC11L, DRC2, DRC5, DRC7, DRICH1, DSG1, DTHD1, DUSP15, DUSP18, DYDC1, DYNLRB2, DYNLT2, DYRK3, DYRK4, DZIP1, EBF1, ECRG4, EFCAB10, EFCAB5, EFCAB6, EFCAB9, EIF5AL1, ELAPOR1, ELFN2, ELL3, ELMO3, ELOA2, ELP5, ENDOG, ENPP6, EQTN, ERAP2, ERFE, ERICH2, ERICH3, ERICH6, ERLN, ESPL1, ESRP2, ETDA, ETDB, ETV2, EXD1, FAAH, FAM135B, FAM163A, FAM170A, FAM170B, FAM181A, FAM184A, FAM186A, FAM186B, FAM187A, FAM187B, FAM209A, FAM209B, FAM216A, FAM217A, FAM220A, FAM229A, FAM229B, FAM24A, FAM3A, FAM47A, FAM47B, FAM81B, FANK1, FAR2, FAT2, FBN2, FBXL13, FBXO24, FBXO25, FBXO39, FBXW10, FBXW10B, FBXW5, FER1L6, FEZF1, FGD3, FKBPL, FMC1, FNDC11, FNDC8, FOXJ1, FOXL3, FREY1, FRMPD2, FRZB, FSCB, FSCN3, FTHL17, FTMT, FUZ, GABBR1, GABRA4, GADD45A, GAGE12C, GAGE12H, GALNT3, GALNTL5, GAPDHS, GARIN1B, GARIN2, GARIN3, GARIN4, GARIN5A, GARIN5B, GBP3, GGN, GGTLC1, GJA8, GK2, GK3, GKAP1, GLCCI1, GLDC, GLIPR1, GLIPR1L1, GLIPR1L2, GLRX2, GLT1D1, GMCL2, GMNN, GNB3, GOLGA6A, GOLGA6B, GOLGA6C, GOLGA6D, GOLGA6L1, GOLGA6L10, GOLGA6L2, GOLGA6L24, GOLGA6L4, GOLGA6L6, GOLGA6L7, GOLGA8F, GOLGA8G, GOLGA8J, GOLGA8S, GOT1, GPAT3, GPBAR1, GPR18, GPR39, GPR85, GPRASP1, GPRASP2, GPX4, GRAMD1C, GRM3, GSG1, GSTM1, GSTT4, GTF2A1L, GTF2A2, GTSF1L, H1-7, H1-8, H2AB1, H2AJ, H2AP, H2BW2, H3-5, HAS2, HBG2, HCFC2, HDIP1, HEATR4, HEATR9, HEMGN, HEPACAM2, HES4, HEXIM2, HHATL, HHIPL2, HIGD2B, HIPK4, HIVEP2, HK1, HMGB4, HNF4G, HOATZ, HSD11B1, HSF5, HSFX3, HSFX4, HSFY2, HSPA1L, HSPA4L, HSPB9, HTR7, HVCN1, IFI44, IFT70A, IGF1, IGFBP3, IGLL1, IGSF10, IGSF9, IL13, IL1RN, IL32, IL7, INHBA, INPP1, INPP4B, INSR, IPO4, IQCF1, IQCF3, IQCF5, IQGAP2, IQUB, IRAG1, IRGC, ISG20L2, ISLR2, ISOC2, ITGA8, ITGB1BP2, ITPRIPL1, IZUMO1, IZUMO4, JHY, JPT1, JUP, KATNB1, KAZALD1, KCNS2, KCNU1, KDM4D, KHDRBS3, KIF15, KIF2B, KIF4B, KIF9, KLF17, KLHDC3, KLHDC9, KLHL10, KLHL41, KLK11, KNSTRN, KRABD1, KRT23, KRT33A, KRT72, KRT86, L1CAM, LACTB2, LAMB1, LAMP3, LARP1B, LCA5L, LDHAL6A, LECT2, LEKR1, LELP1, LEMD1, LIN7A, LIPE, LIPJ, LKAAEAR1, LMNTD1, LMO1, LNP1, LOC122319436, LOC122455342, LOC124904542, LOC647264, LOC730098, LOXHD1, LRFN2, LRIT1, LRR1, LRRC18, LRRC20, LRRC23, LRRC27, LRRC37A2, LRRC37B, LRRC39, LRRC46, LRRC71, LRRC72, LRRC73, LRRC74A, LRRIQ3, LRTM3, LRTOMT, LRWD1, LSMEM1, LYAR, LYL1, LYLDT1, LYPD6B, LYZL1, LYZL2, LYZL4, LYZL6, MAGEB10, MAGEB17, MAGEB6B, MALL, MARCHF10, MARCHF11, MATN1, MBD3L1, MCAM, MDH1B, MEA1, METTL27, MFSD6L, MGAM2, MGAT4D, MISFA, MLF1, MMEL1, MMP2, MMP20, MMRN1, MNS1, MORN2, MORN5, MOXD1, MPC2, MROH2B, MROH5, MROH7, MROH9, MRPL34, MRPL36, MRPS15, MS4A14, MS4A5, MS4A6E, MSH4, MSN, MSRB2, MT1F, MT2A, MTTP, MUC19, MUCL3, MYCBPAP, MYG1, NACA2, NBPF15, NDUFAF3, NDUFAF7, NDUFB4, NEFM, NEK10, NEMP2, NEUROD1, NEUROG2, NFIB, NID1, NKAPL, NLGN2, NME5, NME8, NNMT, NOL4, NOL4L, NPIPB15, NPIPB7, NPIPB8, NPIPB9, NPPB, NPY5R, NRG4, NSUN4, NSUN7, NT5C1B, NT5C1B-RDH14, NT5DC4, NTMT2, NTRK2, NUPR2, NUTM2F, NUTM2G, OAZ3, ODAD2, ODAD4, ODF1, ODF2, ODF4, OLAH, ONECUT2, OPLAH, OPN5, OPRL1, OR2F1, OR2H1, OR4M1, OR4M2, OR4N2, OR6B1, OSBP2, OSCP1, OTOA, OTUB2, OTUD6A, OVOL1, OVOL2, OXSM, P3H3, P3R3URF-PIK3R3, PABPC3, PAH, PAOX, PAPOLB, PARD6A, PARVG, PBK, PCDH1, PCDHA11, PCDHA12, PCDHA13, PCDHA2, PCDHA5, PCDHA8, PCDHAC1, PCDHB6, PCK2, PCP2, PCSK2, PCYT2, PDCD1LG2, PDE11A, PDE1A, PDE1C, PDE7B, PDGFD, PDGFRA, PDGFRB, PDHA2, PDILT, PDPN, PDXK, PDYN, PDZD9, PDZRN4, PEAR1, PEX11G, PFKP, PFN4, PGAM2, PGBDF, PGK2, PHF7, PHKG2, PHOSPHO1, PIERCE1, PIH1D2, PINK1, PIWIL1, PKDREJ, PLAAT1, PLAAT5, PLCZ1, PLEKHO1, PLXDC1, POLR2I, POM121L12, POM121L2, POTEA, POTEB3, POTEI, POTEJ, POU4F2, PP2D1, PPM1J, PPP1R1C, PPP1R2B, PPP1R36, PPP1R42, PPP3R2, PRKACG, PRM1, PRM2, PRM3, PRMT2IP, PROCA1, PROK2, PROM1, PROSER3, PRPH, PRPS1L1, PRR15L, PRR30, PRSS37, PRSS51, PRSS54, PRSS55, PSENEN, PSMG1, PTCHD3, PTPRQ, PTRHD1, PTTG1, PXDNL, PXYLP1, PZP, QRICH2, RAB11FIP5, RAB27B, RAB34, RAB41, RAB7B, RALGPS2, RANGRF, RBBP8NL, RBP5, RDM1, REC114, RFESD, RFPL4A, RFX2, RGCC, RGL4, RGS7BP, RGS8, RGSL1, RIBC2, RIMBP3, RIMBP3B, RIMBP3C, RNASE11, RNF113B, RNF133, RNF148, RNF151, RNF20, RNFT1, ROPN1, ROPN1B, ROPN1L, RPA4, RPGRIP1, RPL10L, RPL39L, RSPH1, RSPH10B2, RSPH6A, RSPH9, S1PR1, SAC3D1, SACK1E, SAMD13, SAMD15, SAMD4A, SASH3, SAXO1, SAXO2, SAXO4, SAXO5, SAYSD1, SCAND3, SCARA5, SCCPDH, SCG5, SCN5A, SCP2D1, SELENOV, SEPTIN12, SERF1B, SERP2, SFMBT1, SGCA, SGCD, SH2D7, SH3GL3, SH3RF2, SHCBP1L, SIGLECL1, SIRPD, SIRPG, SIRT4, SIX5, SLC22A14, SLC22A16, SLC25A10, SLC25A19, SLC25A2, SLC25A52, SLC26A8, SLC2A14, SLC2A5, SLC35E4, SLC35G6, SLC44A5, SLC49A3, SLC51B, SLC5A2, SLC6A16, SLC6A2, SLC9B1, SLC9C1, SLCO6A1, SLFNL1, SLPI, SMCP, SMIM21, SMIM22, SMIM23, SMIM36, SMIM42, SMIM47, SMKR1, SMPD2, SMURF1, SNED1, SNRPC, SNTG1, SNX14, SOFU1, SOHLH2, SPA17, SPACA1, SPACA3, SPACA4, SPACA7, SPACA9, SPACDR, SPAG1, SPAG6, SPAG8, SPAM1, SPANXA2, SPANXB1, SPANXD, SPATA1, SPATA12, SPATA16, SPATA17, SPATA18, SPATA19, SPATA24, SPATA3, SPATA31A1, SPATA31A6, SPATA31A7, SPATA31C1, SPATA31C2, SPATA31D3, SPATA31D4, SPATA31E1, SPATA31F1, SPATA31F3, SPATA31G1, SPATA31H1, SPATA32, SPATA33, SPATA4, SPATA46, SPATA6L, SPATA9, SPATC1, SPATC1L, SPATS1, SPDYA, SPDYE1, SPDYE10, SPDYE12, SPDYE16, SPDYE17, SPDYE2, SPDYE3, SPDYE4, SPDYE5, SPDYE6, SPEF1, SPEG, SPEM1, SPEM2, SPEM3, SPINK2, SPINT1, SPMAP1, SPMAP2, SPMIP10, SPMIP11, SPMIP2, SPMIP3, SPMIP4, SPMIP5, SPMIP6, SPMIP7, SPMIP8, SPPL2C, SPRR4, SPSB4, SPZ1, SRRM5, SSMEM1, SSUH2, SSX2IP, STAMBPL1, STARD10, STARD6, STAT4, STAT5A, STPG1, STPG3, STRBP, SUN3, SUN5, SUPT20HL1, SWI5, SYNJ2BP-COX16, TAF9, TAFA1, TAFA2, TBATA, TBC1D21, TBC1D26, TBC1D28, TBC1D3B, TBC1D3G, TBC1D3I, TBL2, TBPL1, TCFL5, TCP10L, TCP11, TDRD10, TEKT1, TEKT2, TEKT3, TEKT4, TEKTL1, TENM1, TENM2, TENT5C, TESMIN, TEX26, TEX29, TEX35, TEX36, TEX38, TEX44, TEX46, TEX47, TEX48, TEX50, TEX51, TEX52, TEX53, TEX55, TGFA, TGFB2, TGIF2-RAB5IF, THAP2, THSD8, TIMD4, TJP3, TLCD3B, TMCO2, TMCO5A, TMEM176A, TMEM176B, TMEM191B, TMEM191C, TMEM202, TMEM210, TMEM217, TMEM225, TMEM225B, TMEM232, TMEM239, TMEM247, TMEM270, TMEM31, TMEM47, TMEM63C, TMEM72, TMEM89, TMEM95, TMIGD3, TMPRSS12, TNFAIP6, TNP1, TNS1, TOR1B, TP53I3, TP53TG3, TP53TG3B, TP53TG3D, TP53TG3F, TPD52L3, TPPP2, TPSB2, TRAPPC5, TRIM13, TRIM17, TRIM31, TRIM36, TRIM42, TRIM69, TRIML1, TRPM1, TRPT1, TSACC, TSBP1, TSGA10, TSGA10IP, TSKS, TSLP, TSNAXIP1, TSPAN1, TSPAN16, TSPOAP1, TSSK1B, TSSK2, TSSK4, TSSK6, TTBK2, TTC16, TTC21A, TTC23L, TTC29, TTC39A, TTC6, TTLL13, TTLL2, TTLL6, TUBA8, TUBE1, TULP2, TXNDC2, TXNDC8, TYMS, TYSND1, TZMP1, UBA7, UBE2L5, UBE2N, UBE2U, UBL4B, UBQLN3, UBQLNL, UBXN10, UGT3A1, UMOD, UMODL1, UNC5CL, USP2, USP32, USP44, USP50, VAMP7, VCF1, VGF, VTN, VWA3A, VWA3B, VWC2L, WASHC1, WDR53, WDR54, WDR88, WDR93, WDR97, WDTC1, WFDC3, WSCD1, XKR3, YBEY, YBX1, YBX2, YBX3, YPEL1, ZC2HC1B, ZC2HC1C, ZC3H11B, ZC4H2, ZCCHC13, ZCWPW2, ZDHHC19, ZDHHC23, ZDHHC9, ZFAND4, ZFHX2, ZFP64, ZFP91, ZMYND10, ZMYND12, ZMYND15, ZNF165, ZNF233, ZNF362, ZNF367, ZNF385D, ZNF420, ZNF423, ZNF449, ZNF474, ZNF475, ZNF683, ZNF689, ZNF705G, ZNRF2, ZNRF4, ZSCAN10, ZSCAN31
